Paper: PMC5396126
Source: Rummagene, which extracts columns of genes from supplementary tables. Genes are given as human symbols even where the study used another organism, and not in the table's order.

Column: 12711_2017_313_MOESM1_ESM.docx-0-Gene_Protein_symbol
Caption: RSLC system (Dionex, Voisins le Bretonneux, France). Raw data were processed with Proteome Discoverer **1**  Additional file 1: Table S1. List of identified protein spots for which QTL were detected. List of 104 protein spots with gene/protein symbol, protein name, spot number, accession number, Mascot score, number of amino acids, molecular weight and calculated isolectric point
Genes (54): ACADS SUCLG2 DSTN PDHB HMGCS2 ATP5F1B ANXA5 MDH1 ANXA2 FABP7 HBB MPST ME1 PDIA3 NIT2 EIF3I ADK PSMA1 NDUFS3 ALB HAAO PRPS2 SCN2A APOA1 AKR1A1 TTR CCT7 PRDX3 BPNT1 VDAC1 PGAM1 ACTB GDI2 TBCA FASN HAGH ACP1 PRDX6 ETFA EEF2 ALDH7A1 RPS12 ESD PSMA2 VCP PDHA1 BKGD CA2 HIBCH PARK7 PSMC3 PRDX4 ENO1 ETHE1
